Source: Rummagene, which extracts columns of genes from supplementary tables. Genes are given as human symbols even where the study used another organism, and not in the table's order.

Genes (6): CCL2, CCL21, CCL5, CXCL10, CXCL12, CXCL8
Column: v1.xml-Table_1-Chemokine

Genes (6): CCL19, CCL2, CCL5, CXCL10, CXCL12, CXCL8
Column: v1.xml-Table_2-Chemokine

Paper: PMC2806055
